Paper: PMC10242934 (part 6 of 9)
Gene lists read by software from the paper's tables and supplementary files (Rummagene). Names were converted to human gene symbols, whatever the organism studied; row order is not kept.

Column: 12967_2023_4211_MOESM7_ESM.xlsx-RMB_metab_UMAP_DEG-Cluster_1
Genes (749): AAAS AACS AASDHPPT ABCA1 ABCC5 ABCC8 ABHD5 ACAA1 ACACA ACAD8 ACADM ACADVL ACAT1 ACER3 ACLY ACO1 ACO2 ACOT8 ACOX1 ACSL3 ACSL4 ACTB ACYP1 ADCY1 ADCY6 ADH5 ADK ADSL ADSS2 AGL AGPAT1 AGPAT3 AGPAT4 AGPAT5 AGPS AHCYL1 AK2 AK3 AKR1A1 AKR1B1 AKT1 ALAD ALAS1 ALDH2 ALDH3A2 ALDH7A1 ALG13 ALG5 ALG8 AMD1 AP3M1 APOE ARF1 ARF3 ARFGEF2 ASAH1 ASNS AUH AZIN1 B3GAT1 B3GAT3 B4GALT5 B4GALT6 BCAT1 BLVRB BPNT1 BSG C1GALT1 CA4 CACNA1A CAD CALM1 CALR CANT1 CANX CASC3 CAT CCNC CDIPT CDK19 CDK8 CDS2 CEPT1 CERK CERS2 CERS5 CERS6 CERT1 CES2 CHKA CHPT1 CHRM3 CHST12 CHSY1 CLOCK CMPK1 CNDP2 CNOT10 CNOT2 CNOT3 CNOT4 CNOT6 CNOT7 CNOT8 COASY COMT COX15 CREBBP CRLS1 CROT CS CSAD CSGALNACT2 CSNK1G2 CTNNB1 CTPS1 CTSA DBT DCK DCP1A DCP2 DDX20 DDX6 DEGS1 DGAT1 DGKB DGKD DGKE DGKG DGKZ DHFR DIS3 DLAT DLD DLST DNMT1 DNMT3A DPYD DSE DTYMK EBP ECHS1 EDEM3 EEF1A1 EEF1D EEF1G EEF2 EIF1AX EIF2B1 EIF2B2 EIF2B3 EIF2B4 EIF2B5 EIF2S1 EIF2S2 EIF2S3 EIF3A EIF3B EIF3E EIF3H EIF3J EIF4A1 EIF4A2 EIF4A3 EIF4E EIF4G1 EIF4H EIF5 EIF5B ELAVL1 ELOVL2 ELOVL5 ENO2 ENTPD4 EP300 EPRS1 ESRRA ETF1 ETNK1 EXOSC1 EXOSC2 EXOSC3 EXOSC6 EXOSC8 EXOSC9 FADS1 FADS2 FAR1 FASN FBXL3 FBXL5 FBXW2 FBXW4 FBXW5 FBXW7 FDPS FHIT FLAD1 G6PC3 GAA GALK2 GALNT1 GALNT11 GALNT2 GANAB GAPDH GART GATM GBA2 GCDH GCLC GEMIN5 GFPT1 GFPT2 GGCX GGPS1 GLCE GLRX GLS GLUD1 GLUL GMPS GNA11 GNAI1 GNAI2 GNAO1 GNAQ GNB1 GNB2 GNB4 GNB5 GNG2 GNPAT GNPDA2 GNS GOT2 GPAA1 GPC1 GPC2 GPC6 GPCPD1 GPD2 GPHN GPI GSPT2 GSS GSTA4 GSTK1 GSTM3 GSTO1 GUSB GXYLT1 HADH HADHA HADHB HAGH HDAC3 HEMK1 HEXA HEXB HIBADH HIBCH HIF1A HK1 HK2 HMGCR HMGCS1 HNRNPD HPRT1 HS2ST1 HS6ST1 HSD17B12 HSD17B4 HSPA1B HSPA9 HSPD1 HYAL2 HYI IDH1 IDH2 IDH3A IDH3B IDH3G IDI1 IDS IMPDH1 INHBB INPP4A IQGAP1 ISYNA1 ITPA ITPK1 IVD KCNB1 KDSR KHSRP LAP3 LBR LDHB LGMN LMAN1 LONP2 LPCAT1 LPGAT1 LPIN1 LPIN2 LTA4H LYPLA1 LYPLA2 MAN1A2 MAN1B1 MAPDA MAPK14 MAPKAPK2 MARCKS MAT2A MAT2B MBOAT2 MCCC2 MCFD2 ME2 MED1 MED10 MED11 MED13L MED14 MED15 MED16 MED17 MED19 MED23 MED24 MED25 MED27 MED29 MED31 MED4 MED6 MED7 METTL2B METTL6 MGAT1 MGAT4A MGAT4B MGAT5 MGLL MGST2 MIF MLEC MLX MMAB MMUT MPI MRI1 MSMO1 MTAP MTHFD1 MTHFD2L MTHFR MTMR14 MTMR3 MTMR4 MTMR6 MTOR MTR NADK NAGK NAMPT NANS NCBP1 NCBP2 NCOA1 NCOA2 NCOA3 NCOA6 NCOR1 NCOR2 NEU1 NIT2 NME3 NME6 NME7 NMNAT3 NNT NOP56 NT5C NT5C2 NT5C3A NUDT5 NUDT9 NUP107 NUP133 NUP153 NUP155 NUP188 NUP205 NUP210 NUP214 NUP37 NUP42 NUP43 NUP50 NUP54 NUP62 NUP85 NUP88 NUP93 OAZ1 OAZ2 OGDH OSBP P4HB PAFAH1B1 PAFAH1B2 PANK2 PANK3 PAPSS1 PARN PAX6 PCCA PCCB PCYT1A PDE1C PDE3B PDE4B PDE4D PDE7A PDE9A PDHA1 PDHB PDHX PDIA3 PDK2 PDPR PDXK PFDN1 PFKL PGAP1 PGK1 PGM2L1 PGM3 PGP PHAX PHKB PI4KA PI4KB PIGC PIGF PIGG PIGM PIGN PIGP PIGS PIGT PIGX PIK3C2A PIK3C3 PIK3CA PIK3R1 PIK3R3 PIKFYVE PIP4K2A PIP4K2B PIP5K1A PIP5K1C PISD PITPNB PKM PLA2G12A PLCB1 PLCG1 PLD3 PLIN2 PMPCA PMPCB PNPLA2 PNPLA8 PNPT1 POLD3 POLE POLE3 POLR1A POLR1C POLR2A POLR2B POLR2C POLR2D POLR2H POLR2I POLR3A POLR3D POLR3F POLR3GL POLR3H POM121 PPAT PPCS PPM1L PPP1CA PPP1CB PPP1CC PPP2CA PPP2CB PPP2R1A PPP2R2A PREB PRIM1 PRIM2 PRKAA1 PRKAA2 PRKAB2 PRKACA PRKACB PRKAG2 PRKAR1A PRKAR2A PRKAR2B PRKCSH PSAP PSMA1 PSMA3 PSMA6 PSMC1 PSMC2 PSMC6 PSMD1 PSMD11 PSMD12 PSMD13 PSMD2 PSMD3 PSMD4 PSMD6 PSMD7 PSMD9 PSME2 PSME4 PSPH PTDSS2 PTEN PTGES2 PYCR2 RAE1 RANBP2 RAP1A RAP1B RBM8A RDH11 RNPS1 RORA RPE RPL10 RPL10A RPL11 RPL12 RPL13 RPL13A RPL14 RPL15 RPL17 RPL18 RPL18A RPL19 RPL21 RPL22 RPL23 RPL23A RPL24 RPL26 RPL27 RPL27A RPL29 RPL3 RPL30 RPL31 RPL32 RPL34 RPL35 RPL35A RPL36 RPL36A RPL37 RPL37A RPL38 RPL39 RPL4 RPL41 RPL5 RPL6 RPL7 RPL7A RPL8 RPL9 RPLP0 RPLP1 RPLP2 RPN1 RPN2 RPS10 RPS11 RPS12 RPS13 RPS14 RPS15 RPS15A RPS16 RPS17 RPS18 RPS19 RPS2 RPS20 RPS21 RPS23 RPS24 RPS25 RPS26 RPS27 RPS27A RPS28 RPS29 RPS3 RPS3A RPS4X RPS4Y1 RPS5 RPS6 RPS7 RPS8 RPS9 RPSA SACM1L SAMM50 SAR1B SAT1 SAT2 SDHA SDHC SEC11A SEC11C SEC13 SEC23A SEC24B SEC24C SEC31A SEC61A1 SEH1L SEMA6D SEPHS2 SGPL1 SIN3A SIN3B SLC16A1 SLC16A4 SLC23A2 SLC25A13 SLC25A4 SLC25A6 SLC44A1 SLC44A2 SLC6A8 SMARCD3 SMG1 SMG6 SMG7 SMPD4 SNAP25 SNRPD2 SNRPD3 SNUPN SPCS2 SPCS3 SPHK2 SPTLC1 SPTLC2 SQLE SREBF1 SREBF2 SRP19 SRP54 SRP68 SRP72 SRPRB SSR1 SSR3 ST3GAL1 ST3GAL2 ST3GAL3 ST6GAL1 ST8SIA2 ST8SIA3 STK11 STT3A STX1A STXBP1 SUCLA2 SULT1A1 SUMF2 SYNJ1 TBCC TBCD TBCE TBL1XR1 TCP1 TEAD1 TECR TGS1 TIMM10B TIMM17A TIMM22 TIMM44 TIMM50 TK2 TM7SF2 TNPO1 TOMM40 TPR TRAM1 TRMT11 TUBA1A TUBB2A TUSC3 TXNDC12 TXNRD1 TYMP UBA52 UCK1 UCKL1 UGCG UGGT1 UGGT2 UGP2 UMPS UPF2 UPF3A UPF3B UROS USP11 VAMP2 VAPA VAPB VCAN WDR77 XPO1 XRN1 XRN2 YWHAB YWHAZ ZFP36 ZFP36L1

Column: 12967_2023_4211_MOESM7_ESM.xlsx-RMB_metab_UMAP_DEG-Cluster_2
Genes (555): AACS AADAT AASDHPPT ABCA1 ABCC5 ABCC8 ABHD5 ACAA1 ACACA ACAD8 ACADSB ACADVL ACER3 ACO1 ADCY1 ADCY6 AGK AGL AGPAT3 AGPAT4 AHCYL1 AK1 AK2 AK3 AKR1A1 AKR1C1 AKR1C2 AKT1 ALAD ALDH7A1 ALG13 ALG8 AMD1 APOE ARF1 ARF3 ARFGEF2 ARG2 ASAH1 ASNS ASS1 AUH B3GAT1 B3GAT2 B4GALT6 BPGM C1GALT1 CA4 CACNA1A CAD CALM1 CALM2 CALM3 CASC3 CAT CCNC CCT3 CCT5 CCT7 CCT8 CDIPT CDK19 CDO1 CDS2 CEPT1 CERS2 CERS4 CERS5 CERT1 CHKA CHRM3 CHST12 CHSY1 CKB CLNS1A CLOCK CMAS CNDP2 CNOT10 CNOT2 CNOT3 CNOT4 CNOT6 COX15 COX17 CPT1C CREBBP CS CSAD CSGALNACT2 CSNK1G2 CTNNB1 CTSA CYC1 DAD1 DBT DCP2 DDX20 DDX6 DGKD DGKE DGKG DGKZ DGUOK DHFR DHPS DIS3 DLST DNAJC19 DNMT1 DNMT3A DPYD DSE DTYMK ECHS1 EDC3 EDEM3 EEF1D EIF1AX EIF2B1 EIF2B2 EIF2B4 EIF2B5 EIF2S1 EIF2S3 EIF3A EIF3B EIF3I EIF4A1 EIF4A3 EIF4G1 EIF5B ELAVL1 ENO2 ENTPD4 EP300 ETNK1 EXOSC1 EXOSC2 EXOSC4 EXOSC5 EXOSC6 EXOSC8 FADS1 FAR1 FAU FBXL5 FBXW2 FBXW4 FBXW5 FBXW7 FH FHIT FLAD1 FTH1 FUT8 GAA GALE GALK2 GALNT2 GANAB GAPDH GART GATM GBA2 GCDH GCLC GGCX GGT7 GLRX GLS GLUL GNA11 GNAI1 GNAO1 GNAS GNB2 GNB3 GNB4 GNB5 GNG2 GNG3 GNG4 GNG5 GNPAT GNS GPAM GPC1 GPC6 GPCPD1 GPHN GPI GPT2 GPX4 GSTA4 GSTK1 GSTM3 GSTP1 GUK1 HACL1 HDAC3 HEMK1 HEXA HEXB HIBCH HK1 HK2 HSD17B10 HSD17B7 HSPA1B HSPA8 HSPB1 HYAL2 IDH1 IDH3G IMPDH1 INHBB INPP4A IQGAP1 IVD KCNB1 KHSRP LAP3 LBR LCMT1 LGMN LONP2 LPCAT1 LPGAT1 LPIN1 LSM1 LSM2 LSM3 LSM4 LTA4H LTC4S MAN1A2 MAN1B1 MAPK14 MAPKAPK2 MARCKS MAT2A MBOAT2 MCCC2 MDH1 MDH2 ME2 ME3 MED1 MED10 MED13L MED14 MED15 MED17 MED21 MED22 MED23 MED24 MED25 MED30 MED6 METTL2B METTL6 MGAT1 MGAT4A MGAT4B MGAT4C MGST2 MGST3 MIF MLEC MLX MLYCD MMAB MRI1 MTAP MTHFD2 MTHFR MTMR3 MTMR4 MTMR6 MTOR MTR MTX2 NAGK NAMPT NCBP1 NCOA1 NCOA2 NCOA3 NCOA6 NCOR1 NCOR2 NME1 NME6 NME7 NMNAT3 NNT NOP56 NT5C NT5C2 NUDT2 NUDT5 NUP107 NUP133 NUP153 NUP155 NUP188 NUP205 NUP210 NUP214 NUP42 NUP43 NUP50 NUP54 NUP62 NUP85 NUP88 OAT ODC1 OGDH P4HB PABPC1 PAFAH1B1 PAFAH1B3 PAIP1 PANK2 PANK3 PAPSS1 PARN PAX6 PCCA PCYT1A PDE1C PDE3B PDE4D PDE7A PDE9A PDHX PDK2 PDPR PFDN2 PFDN4 PFDN6 PFKL PFKM PGAM1 PGAP1 PGK1 PGM2L1 PGM3 PGP PGS1 PHKB PHPT1 PI4KA PIGG PIGM PIGN PIGQ PIGS PIGT PIK3C2A PIK3C3 PIK3CA PIK3R1 PIK3R3 PIKFYVE PIP5K1A PIP5K1C PISD PKM PLCB1 PLCB4 PLCG1 PMPCA PMPCB PMVK PNPT1 POLD3 POLE POLR1A POLR1C POLR2A POLR2B POLR2G POLR2I POLR2J POLR2K POLR2L POLR3A POM121 PPOX PPP2CA PPP2CB PPP2R5D PRIM2 PRKAA1 PRKAB2 PRKAG2 PRKAR2B PRKCSH PSAP PSMA2 PSMA5 PSMA6 PSMA7 PSMB1 PSMB2 PSMB3 PSMB4 PSMB5 PSMB6 PSMB7 PSMC1 PSMC4 PSMC5 PSMC6 PSMD10 PSMD5 PSMD7 PSMD8 PSME2 PSME4 PSMF1 PTEN QDPR RANBP2 RAP1B RFK RNPS1 RORA RPE RPL23 RPL24 RPL26L1 RPL38 RPLP0 RPS2 SACM1L SAR1B SAT1 SAT2 SEC11C SEC23A SEC24B SEC24C SEC31A SEC61A2 SEC61B SEC61G SEH1L SEMA6D SEPHS2 SGPL1 SIN3A SIN3B SLC16A1 SLC23A2 SLC25A11 SLC25A12 SLC25A16 SLC25A4 SLC44A1 SLC44A2 SLC6A8 SMARCD3 SMG1 SMG6 SMG7 SMPD4 SMS SNAP25 SNRPD1 SNRPE SNRPG SPCS1 SPCS2 SPCS3 SPHK2 SPTLC1 SPTLC2 SREBF1 SREBF2 SRM SRP14 SRP19 SRP9 SRR SSR1 SSR4 ST3GAL1 ST3GAL2 ST3GAL3 ST6GAL1 STK11 STX1A STXBP1 SUCLG1 SULT1A1 SUMF2 SYNJ1 TALDO1 TBCA TBCB TBCC TBCD TBCE TBL1XR1 TCP1 TEAD1 THTPA TIMM10 TIMM10B TIMM13 TIMM22 TIMM44 TIMM50 TIMM8B TK2 TM7SF2 TNFRSF21 TOMM20 TOMM22 TOMM7 TPI1 TPR TRMT11 TUBA1A TUBA1C TUBB2A TUBB2B TUBB3 TUSC3 TXN TYMS UCKL1 UGGT1 UGGT2 UGP2 UMPS UPF2 UPF3A UPF3B VAPB VBP1 VCAN VDAC1 VKORC1 XPO1 XRN1 YWHAB YWHAZ ZFP36 ZFP36L1

Column: 12967_2023_4211_MOESM7_ESM.xlsx-RMB_metab_UMAP_DEG-Cluster_3
Genes (705): AAAS AACS AADAT ABCA1 ABCC5 ABCC8 ABHD5 ACAA1 ACACA ACAD8 ACADSB ACADVL ACER3 ACO1 ACOX1 ACP6 ACSL1 ACSL3 ACSL6 ACTB ADCY1 ADCY6 ADCY9 ADK AFMID AGK AGPAT3 AGPAT4 AGPS AHCYL1 AHCYL2 AK2 AK3 AK4 AKR1C1 AKT1 ALAD ALDH2 ALDH7A1 ALG10B ALG11 ALG12 ALG13 ALG6 ALG8 ALG9 AMD1 AMDHD2 AP3M1 APOE ARFGEF2 ARSB ARSG ASAH1 ASL ASNS ASS1 AUH B3GAT1 B3GAT2 B4GALT4 B4GALT5 B4GALT6 BCAT1 BMP1 BSG C1GALT1 CA4 CA5B CACNA1A CACNB3 CAD CALR CASC3 CAT CCNC CCT3 CCT4 CCT7 CDK19 CDK8 CDO1 CDS2 CEPT1 CERK CERS2 CERS5 CERT1 CES2 CHKA CHKB CHPF2 CHPT1 CHRM3 CHST12 CHSY1 CLOCK CNDP2 CNOT10 CNOT12 CNOT2 CNOT3 CNOT4 CNOT6 CNOT7 COMT COX15 CPT1C CREBBP CROT CS CSAD CSGALNACT2 CSNK1G2 CTNNB1 CTPS1 CTPS2 CTSA CYC1 D2HGDH DAD1 DBT DCK DCP1A DCP1B DCP2 DDX6 DGAT1 DGKB DGKD DGKE DGKI DGKZ DHFR DIS3 DLST DMGDH DNMT1 DNMT3A DPM3 DPYD DSE DTYMK EDC3 EDEM3 EEF1A1 EEF1D EIF2B1 EIF2B2 EIF2B4 EIF2B5 EIF2S3 EIF3B EIF3C EIF3E EIF3H EIF3I EIF4A1 EIF4E EIF4G1 EIF5 EIF5A EIF5B ELAVL1 ELOVL2 ELOVL5 ELOVL6 ENO1 ENTPD4 ENTPD5 ENTPD6 EP300 EPHX2 ESRRA ETF1 ETNK1 ETNK2 EXOSC1 EXOSC2 EXOSC6 EXOSC8 EXT1 FADS1 FADS2 FAR1 FASN FBXL3 FBXL5 FBXO4 FBXW2 FBXW4 FBXW5 FBXW7 FDPS FHIT FLAD1 FPGS FTH1 FURIN FUT8 GAA GALC GALE GALK2 GALNT10 GALNT11 GALNT14 GALNT2 GALNT7 GALT GANAB GANC GART GATM GBA2 GBE1 GCDH GCLC GFPT1 GFPT2 GGCX GGT7 GLB1 GLCE GLS GLUD1 GMPS GNA11 GNAI2 GNAO1 GNB1 GNB4 GNB5 GNE GNG2 GNG5 GNG7 GNPAT GNS GPAM GPC1 GPC2 GPC6 GPCPD1 GPHN GPI GPT2 GSR GSS GSTA4 GSTK1 GSTP1 GSTZ1 GUCY1A2 GUSB GXYLT1 HACL1 HADH HAGH HAGHL HDAC3 HEMK1 HEXA HEXB HIBCH HIF1A HK1 HMGCS1 HS2ST1 HS6ST1 HSD17B10 HSD17B4 HSD17B7 HSPA1B HSPB1 IDH1 IDH2 IDS IMPDH1 INHBB INPP4A INPP5B INPP5E IQGAP1 ISYNA1 IVD KCNC2 KHSRP KIF13A KIFC3 L2HGDH LBR LDHA LDHB LGMN LONP2 LPCAT1 LPCAT3 LPGAT1 LPIN1 LPIN2 LSM2 LSS LTA4H LYPLA2 MAN1A2 MAN1B1 MAN2A1 MAPDA MAPK11 MAPK14 MAT2A MBOAT2 MCCC2 MDH1 MDH2 ME2 ME3 MED1 MED10 MED11 MED12 MED13L MED14 MED15 MED17 MED22 MED23 MED24 MED25 MED26 MED6 METTL2B METTL6 MGAT1 MGAT4A MGAT4B MGAT4C MGAT5 MGST2 MIF MLX MLYCD MOGS MRI1 MTAP MTHFD1 MTHFR MTMR1 MTMR14 MTMR3 MTMR4 MTMR6 MTOR MTR MVD MVK NADK NADSYN1 NAGK NAGLU NAMPT NCBP1 NCOA1 NCOA2 NCOA3 NCOA6 NCOR1 NCOR2 NEU3 NIT2 NME1 NME2 NME6 NME7 NMNAT2 NMNAT3 NNT NOP56 NPR2 NRF1 NT5C NT5C2 NT5C3A NUP107 NUP133 NUP153 NUP155 NUP188 NUP205 NUP210 NUP214 NUP35 NUP42 NUP43 NUP50 NUP54 NUP62 NUP85 NUP88 NUP93 OAT OAZ2 OCRL ODC1 OGDH OSBP OXCT1 P4HA1 PAFAH1B1 PAFAH1B2 PANK2 PANK3 PARN PAX6 PCBD1 PCCA PCYT1A PDE1C PDE2A PDE3B PDE4B PDE4D PDE6H PDE7A PDE9A PDK1 PDP1 PDPR PDXK PFDN1 PFDN2 PFDN4 PFKL PFKP PGAP1 PGM1 PGM2L1 PGM3 PGP PGS1 PHKA2 PHKB PHKG1 PHKG2 PHPT1 PI4K2A PI4KA PI4KB PIGG PIGL PIGM PIGN PIGO PIGQ PIGS PIGT PIGX PIK3C2A PIK3C3 PIK3CA PIK3CB PIK3R2 PIK3R3 PIK3R4 PIKFYVE PIP4K2A PIP4K2B PIP5K1A PIP5K1C PISD PITPNB PKM PLA2G12A PLCB1 PLCB4 PLCE1 PLCG1 PLD3 PLIN2 PLTP PMM2 PMPCA PMPCB PNPT1 POLA1 POLD1 POLD3 POLE POLR1A POLR1C POLR2A POLR2B POLR2D POLR2G POLR2I POLR2J POLR2K POLR2L POLR3A POM121 PPARA PPM1L PPOX PPP2R1B PPP2R2A PPP2R5D PRDX6 PRIM1 PRIM2 PRKAA1 PRKAA2 PRKAB1 PRKAB2 PRKACA PRKACB PRKAG2 PRKCA PRKCSH PSAP PSMA6 PSMB1 PSMB3 PSMB5 PSMB6 PSMC6 PSMD1 PSMD11 PSME2 PSME4 PTDSS2 PTEN PTGDS PYGB RANBP2 RAP1A RAP1B RDH11 RFT1 RNPS1 RORA RPE RPL10A RPL12 RPL15 RPL17 RPL19 RPL22 RPL23 RPL24 RPL26L1 RPL29 RPL3 RPL30 RPL31 RPL35A RPL37A RPL39 RPL4 RPL5 RPL6 RPL7 RPL7A RPLP0 RPS12 RPS13 RPS15A RPS17 RPS26 RPS27A RPS3A RPS4X RPS5 RPS7 RPS8 RPS9 RXRA SACM1L SAMM50 SAR1B SAT1 SAT2 SC5D SDC3 SDHA SEC11C SEC23A SEC24B SEC24C SEC31A SEC61A1 SEC61A2 SEC61G SEH1L SEMA6D SGMS1 SGPL1 SHMT1 SIN3A SIN3B SLC16A1 SLC16A4 SLC19A1 SLC23A2 SLC25A12 SLC25A13 SLC25A16 SLC25A5 SLC27A1 SLC37A4 SLC44A1 SLC44A2 SLC46A1 SLC6A8 SMARCD3 SMG1 SMG5 SMG6 SMG7 SMG9 SMN1 SMPD3 SMPD4 SNRPB SNRPD1 SNRPD2 SNRPE SNRPF SNUPN SPCS1 SPCS2 SPCS3 SPHK2 SPTLC1 SPTLC2 SRD5A1 SREBF1 SREBF2 SRM SRP14 SRP19 SSR1 SSR4 ST3GAL1 ST3GAL2 ST3GAL3 ST6GAL1 ST8SIA3 STK11 STT3A STX1A STXBP1 SUCLG2 SULT1A1 SUMF2 SYNJ1 TBCA TBCD TBCE TBL1X TBL1XR1 TEAD1 TEAD3 TIAM2 TIMM10B TIMM13 TIMM22 TIMM23B TIMM44 TIMM9 TK2 TNPO1 TOMM20 TOMM22 TPH1 TPR TRDMT1 TRMT11 TUBA1A TUBA1B TUBA1C TXN TXNRD2 TYMS UCK2 UCKL1 UGCG UGGT1 UGGT2 UMPS UPF2 UPF3A UPF3B UXS1 VAPA VAPB VBP1 VCAN WARS1 WDR77 XPO1 XRN1 XRN2 ZFP36 ZFP36L1

Column: 12967_2023_4211_MOESM7_ESM.xlsx-RMB_metab_UMAP_DEG-Cluster_4
Genes (873): AAAS AACS AASDHPPT ABCA1 ABCC5 ABCC8 ABHD5 ACAA1 ACAA2 ACACA ACAD8 ACADM ACADVL ACAT1 ACAT2 ACER3 ACLY ACO1 ACO2 ACOX1 ACP1 ACSL3 ACSL4 ACTB ACYP1 ADCY1 ADCY6 ADH5 ADI1 ADK ADO ADSL ADSS2 AGL AGPAT1 AGPAT3 AGPAT4 AGPAT5 AGPS AHCYL1 AK1 AK2 AK3 AKR1A1 AKR1B1 AKT1 ALAD ALAS1 ALDH2 ALDH3A2 ALDH6A1 ALDH7A1 ALDH9A1 ALG13 ALG5 ALG8 AMD1 ANP32A AP3M1 APIP APOE APRT ARF1 ARF3 ARFGEF2 ASAH1 ASNS ATIC AUH AZIN1 B3GALT6 B3GAT1 B3GAT3 B4GALT2 B4GALT3 B4GALT5 B4GALT6 BCAT1 BCS1L BLVRB BPNT1 BSG C1GALT1 CA4 CACNA1A CAD CALM1 CALM2 CALM3 CALR CANT1 CANX CASC3 CAT CBR1 CCNC CCT2 CCT3 CCT4 CCT5 CCT6A CCT7 CCT8 CDIPT CDK19 CDK8 CDS2 CEPT1 CERK CERS2 CERS5 CERS6 CERT1 CES2 CHKA CHPT1 CHRM3 CHST12 CHSY1 CKB CLNS1A CLOCK CMAS CMPK1 CNDP2 CNOT10 CNOT2 CNOT3 CNOT4 CNOT6 CNOT7 CNOT8 COASY COMT COX15 CREBBP CRLS1 CROT CS CSAD CSGALNACT2 CSNK1G2 CTNNB1 CTPS1 CTSA CYC1 DAD1 DBT DCK DCP1A DCP2 DDOST DDX20 DDX6 DECR1 DEGS1 DGAT1 DGKB DGKD DGKE DGKG DGKZ DHFR DHPS DIS3 DLAT DLD DLST DNMT1 DNMT3A DPM1 DPM2 DPM3 DPYD DSE DTYMK DUT EBP ECHS1 ECI2 EDEM3 EEF1A1 EEF1B2 EEF1D EEF1G EIF1AX EIF2B1 EIF2B2 EIF2B3 EIF2B4 EIF2B5 EIF2S1 EIF2S2 EIF2S3 EIF3A EIF3B EIF3D EIF3E EIF3H EIF3J EIF4A1 EIF4A2 EIF4A3 EIF4B EIF4E EIF4EBP1 EIF4G1 EIF4H EIF5 EIF5A EIF5B ELAVL1 ELOVL2 ELOVL5 ENO1 ENO2 ENTPD4 EP300 EPRS1 ESRRA ETF1 ETNK1 EXOSC1 EXOSC2 EXOSC3 EXOSC6 EXOSC7 EXOSC8 EXOSC9 FADS1 FADS2 FAR1 FASN FAU FBXL3 FBXL5 FBXW2 FBXW4 FBXW5 FBXW7 FDFT1 FDPS FH FHIT FLAD1 G6PC3 GAA GALK2 GALNT1 GALNT11 GALNT2 GANAB GART GATM GBA2 GCDH GCLC GEMIN5 GFPT1 GFPT2 GGCT GGCX GGPS1 GGT7 GLCE GLO1 GLRX GLS GLUD1 GLUL GMPR2 GMPS GNA11 GNAI1 GNAI2 GNAO1 GNAQ GNB1 GNB2 GNB3 GNB4 GNB5 GNG2 GNG5 GNPAT GNPDA1 GNPDA2 GNS GOT2 GPAA1 GPC1 GPC2 GPC6 GPCPD1 GPHN GPI GPT2 GRHPR GRPEL1 GSPT2 GSS GSTA4 GSTK1 GSTO1 GSTP1 GUSB GXYLT1 HACL1 HADH HADHA HADHB HAGH HDAC3 HEMK1 HEXA HEXB HIBCH HIF1A HK1 HK2 HMGCR HMGCS1 HNRNPD HS2ST1 HS6ST1 HSD17B12 HSD17B4 HSD17B7 HSPA1B HSPA8 HSPA9 HSPB1 HSPD1 HYAL2 HYI IDH1 IDH2 IDH3A IDH3B IDH3G IDI1 IDS IMPA1 IMPDH1 INHBB INPP4A IQGAP1 ISYNA1 ITPA IVD KCNB1 KDSR KHSRP LAP3 LBR LDHA LGMN LMAN1 LONP2 LPCAT1 LPGAT1 LPIN1 LPIN2 LSM5 LSM6 LTA4H LTC4S LYPLA1 LYPLA2 MAGOH MAN1A2 MAN1B1 MAPDA MAPK14 MAPKAPK2 MARCKS MAT2A MAT2B MBOAT2 MBOAT7 MCCC2 MCFD2 MCTS1 MDH1 ME2 MED1 MED10 MED11 MED13L MED14 MED15 MED16 MED17 MED19 MED23 MED24 MED25 MED27 MED29 MED4 MED6 MED7 MED8 METTL2B METTL6 MGAT1 MGAT4A MGAT4B MGAT5 MGLL MGST2 MGST3 MIF MLEC MLX MMAB MMUT MOGS MPI MRI1 MSMO1 MTAP MTHFD1 MTHFD2 MTHFD2L MTHFR MTMR14 MTMR3 MTMR4 MTMR6 MTOR MTR MTX2 NADK NAGK NAMPT NANS NCBP1 NCBP2 NCOA1 NCOA2 NCOA3 NCOA6 NCOR1 NCOR2 NEU1 NFYB NIT2 NME3 NME4 NME6 NME7 NMNAT3 NNT NOP56 NT5C NT5C2 NT5C3A NUDT5 NUDT9 NUP107 NUP133 NUP153 NUP155 NUP188 NUP205 NUP210 NUP214 NUP37 NUP42 NUP43 NUP50 NUP54 NUP62 NUP85 NUP88 NUP93 OAZ1 OAZ2 ODC1 OGDH OSBP OXCT1 P4HB PABPC1 PAFAH1B1 PAFAH1B2 PAICS PAIP1 PANK2 PANK3 PAPSS1 PARN PAX6 PCCA PCCB PCYT1A PDE1C PDE3B PDE4B PDE4D PDE7A PDE9A PDHA1 PDHB PDHX PDIA3 PDPR PDXK PEMT PFDN1 PFDN6 PFKL PFKM PGAP1 PGD PGK1 PGM2L1 PGM3 PGP PHAX PHKB PI4KA PI4KB PIGC PIGF PIGG PIGH PIGM PIGN PIGP PIGS PIGT PIGX PIK3C2A PIK3C3 PIK3CA PIK3R1 PIK3R3 PIKFYVE PIP4K2A PIP4K2B PIP5K1A PIP5K1C PISD PITPNB PKM PLA2G12A PLCB1 PLCG1 PLD3 PLIN2 PMPCA PMPCB PNPLA2 PNPLA8 PNPT1 POLD2 POLD3 POLE POLE3 POLR1A POLR1C POLR1H POLR2A POLR2B POLR2C POLR2D POLR2E POLR2H POLR3A POLR3D POLR3F POLR3GL POLR3H POM121 PPAT PPCS PPM1L PPP1CA PPP1CB PPP1CC PPP2CA PPP2CB PPP2R1A PPP2R2A PPP2R5D PREB PRIM1 PRIM2 PRKAA1 PRKAB2 PRKACA PRKACB PRKAG2 PRKAR1A PRKAR2A PRKAR2B PRKCSH PSAP PSMA1 PSMA2 PSMA3 PSMA4 PSMA5 PSMA6 PSMA7 PSMB1 PSMB2 PSMB6 PSMC1 PSMC2 PSMC3 PSMC4 PSMC5 PSMC6 PSMD1 PSMD10 PSMD11 PSMD12 PSMD13 PSMD14 PSMD2 PSMD3 PSMD4 PSMD6 PSMD7 PSMD8 PSMD9 PSME1 PSME2 PSME4 PSMF1 PTDSS2 PTEN PTGDS PTGES2 PYCR1 PYCR2 RAE1 RANBP2 RAP1A RAP1B RBM8A RDH11 RNPS1 RORA RPE RPIA RPL10 RPL10A RPL11 RPL12 RPL13 RPL13A RPL14 RPL15 RPL17 RPL18 RPL18A RPL19 RPL21 RPL22 RPL23 RPL23A RPL24 RPL26 RPL27 RPL27A RPL28 RPL29 RPL3 RPL30 RPL31 RPL32 RPL34 RPL35 RPL35A RPL36 RPL36A RPL37 RPL37A RPL38 RPL39 RPL4 RPL41 RPL5 RPL6 RPL7 RPL7A RPL8 RPL9 RPLP0 RPLP1 RPLP2 RPN1 RPN2 RPS10 RPS11 RPS12 RPS13 RPS14 RPS15 RPS15A RPS16 RPS17 RPS18 RPS19 RPS2 RPS20 RPS21 RPS23 RPS24 RPS25 RPS26 RPS27 RPS27A RPS28 RPS29 RPS3 RPS3A RPS4X RPS4Y1 RPS5 RPS6 RPS7 RPS8 RPS9 RPSA RRM1 SACM1L SAMM50 SAR1B SAT1 SAT2 SCP2 SDC2 SDHA SDHB SDHC SDHD SEC11A SEC11C SEC13 SEC23A SEC24B SEC24C SEC31A SEC61A1 SEC61G SEH1L SEMA6D SEPHS1 SEPHS2 SGMS1 SGPL1 SHMT2 SIN3A SIN3B SLC16A1 SLC16A4 SLC23A2 SLC25A11 SLC25A13 SLC25A4 SLC25A6 SLC44A1 SLC44A2 SLC6A8 SMARCD3 SMG1 SMG6 SMG7 SMPD4 SNAP25 SNRPB SNRPD2 SNRPD3 SNUPN SPCS1 SPCS2 SPCS3 SPHK2 SPTLC1 SPTLC2 SQLE SREBF1 SREBF2 SRP19 SRP54 SRP68 SRP72 SRPRB SSR1 SSR2 SSR3 ST3GAL1 ST3GAL2 ST3GAL3 ST6GAL1 ST8SIA2 ST8SIA3 STK11 STT3A STX1A STXBP1 SUCLA2 SUCLG1 SULT1A1 SUMF2 SYNJ1 TALDO1 TBCC TBCD TBCE TBL1XR1 TCP1 TEAD1 TECR TGS1 TIMM10B TIMM17A TIMM22 TIMM44 TIMM50 TK2 TKT TM7SF2 TNPO1 TOMM20 TOMM40 TOMM7 TPI1 TPR TRAM1 TRMT11 TUBA1A TUBA1B TUBA1C TUBB4B TUSC3 TXN TXNDC12 TXNRD1 TYMS UBA52 UCK1 UCKL1 UGCG UGGT1 UGGT2 UGP2 UMPS UPF2 UPF3A UPF3B UROD UROS USP11 VAMP2 VAPA VAPB VCAN VDAC1 VKORC1 WDR77 XPO1 XRN1 XRN2 YWHAB YWHAZ ZFP36 ZFP36L1

Column: 12967_2023_4211_MOESM7_ESM.xlsx-RMB_metab_UMAP_DEG-Cluster_5
Genes (884): AAAS AACS AADAT AASDHPPT ABCA1 ABCC8 ABCG1 ABHD5 ACACA ACAD8 ACADM ACAT1 ACAT2 ACER3 ACLY ACO1 ACO2 ACOT8 ACOX1 ACP1 ACP2 ACP5 ACSL1 ACSL3 ACSM5 ACSS1 ACTB ACYP1 ADCY1 ADCY6 ADCY7 ADH5 ADO ADSL ADSS2 AGL AGPAT1 AGPAT2 AGPAT3 AGPAT4 AHCYL1 AK1 AK3 AKR1A1 AKR1B1 AKT1 ALAD ALDH1A1 ALDH2 ALDH3A2 ALDH3B1 ALDH6A1 ALDH7A1 ALDOA ALG3 ALG8 ALOX15B ALOX5 AMD1 AMDHD2 AMPD3 ANP32A AP3M1 APOC2 APOE APRT ARFGEF2 ARSA ASAH1 ASNS ASS1 AUH AZIN1 B3GAT1 B3GNT2 B3GNT5 B4GALT1 B4GALT2 B4GALT3 B4GALT5 B4GALT6 BCAT1 BCS1L BLVRA BLVRB BPGM BPNT1 BSG CA4 CACNA1A CAD CALM1 CANT1 CANX CASC3 CAT CCNC CCT2 CCT3 CCT4 CCT5 CCT6A CCT7 CCT8 CD44 CDIPT CDK19 CDK8 CDO1 CDS2 CEPT1 CERK CERS5 CERS6 CERT1 CES2 CH25H CHPT1 CHRM3 CHST11 CHST12 CHST15 CKB CLNS1A CLOCK CMAS CMPK1 CNDP2 CNOT10 CNOT2 CNOT3 CNOT4 CNOT6 CNOT7 COASY COMT COQ2 COX15 COX17 CPT1A CREBBP CRLS1 CROT CS CSAD CSGALNACT1 CSNK1G2 CTNNB1 CTPS1 CTSA CYC1 DAD1 DBT DCK DCP1A DCP2 DDOST DDX20 DDX6 DEGS1 DGKB DGKD DGKE DGKG DGKZ DGUOK DHFR DHPS DHRS3 DHRS4L2 DIS3 DLAT DLD DNAJC19 DNMT1 DNMT3A DPYD DSE DTYMK DUT EBP ECI1 ECI2 EDEM2 EDEM3 EEF1B2 EEF1D EEF2 EIF1AX EIF2B1 EIF2B2 EIF2B3 EIF2B4 EIF2B5 EIF2S1 EIF2S2 EIF3B EIF3F EIF3I EIF3J EIF3K EIF4A2 EIF4A3 EIF4B EIF4E EIF4EBP1 EIF4G1 EIF4H EIF5 EIF5B ELAVL1 ELOVL1 ELOVL2 ENO1 ENO2 ENOPH1 ENTPD1 ENTPD4 EP300 EPHX1 EPRS1 ETHE1 ETNK1 EXOSC1 EXOSC2 EXOSC5 EXOSC6 EXOSC7 EXOSC8 EXOSC9 FADS1 FADS2 FAH FAR1 FASN FAU FBP1 FBXL3 FBXL5 FBXW2 FBXW4 FBXW7 FDFT1 FDPS FH FLAD1 FTH1 G6PD GAA GALK1 GALK2 GALM GALNT11 GALNT2 GAMT GART GATM GBA1 GBA2 GCDH GCLC GEMIN2 GEMIN5 GFPT1 GFPT2 GGCX GGPS1 GGT7 GK GLA GLB1 GLCE GLIPR1 GLRX GLUL GM2A GMPS GNA11 GNA15 GNAI1 GNAI2 GNAO1 GNAS GNB1 GNB3 GNB4 GNB5 GNE GNG2 GNG4 GNG5 GNG7 GNPAT GNPDA1 GNPDA2 GNS GOT2 GPAA1 GPC1 GPC2 GPC6 GPD2 GPHN GPI GPT2 GPX4 GPX7 GRHPR GSPT2 GSS GSTA4 GSTK1 GSTM3 GSTO1 GSTZ1 GUK1 GUSB GYG1 HACL1 HADHB HAGH HCCS HDAC3 HEMK1 HEXA HEXB HIBCH HIF1A HMGCR HMGCS1 HMOX1 HMOX2 HNMT HNRNPD HPGDS HPSE HS6ST1 HSD17B10 HSPA1B HSPA8 HSPA9 HSPB1 HSPD1 HYAL2 HYI IDH3A IDH3B IDH3G IMPA1 IMPA2 IMPDH1 IMPDH2 INHBB INPP4A INPPL1 IQGAP1 ISYNA1 ITPK1 ITPR2 IVD KCNB1 KDSR KHSRP KYNU LAP3 LBR LCMT1 LDHB LGMN LMAN1 LONP2 LPCAT1 LPCAT2 LPGAT1 LPIN1 LPL LSM1 LSM2 LSM3 LSM4 LSM5 LSM6 LTC4S LYVE1 MAGOH MAN1A1 MAN1A2 MAN1B1 MAN2A1 MAPDA MAPK14 MAPKAPK2 MARCKS MBOAT2 MCCC2 MDH1 MDH2 ME2 MED1 MED10 MED11 MED13L MED14 MED15 MED16 MED17 MED19 MED21 MED23 MED24 MED25 MED27 MED30 MED31 MED4 MED6 MED7 MED9 METTL2B METTL6 MGAT1 MGAT4A MGAT5 MGLL MGST2 MIF MLEC MLX MMAB MMUT MRI1 MSMO1 MTHFD1 MTHFD1L MTHFD2 MTHFD2L MTMR14 MTMR3 MTMR4 MTMR6 MTOR MTX2 NAGK NAGLU NAMPT NANS NCBP1 NCBP2 NCOA1 NCOA3 NCOA6 NCOR1 NCOR2 NEU1 NFYB NME1 NME3 NME4 NME6 NME7 NMNAT3 NNT NOP56 NPL NT5C NT5C2 NT5C3A NUDT9 NUP107 NUP133 NUP153 NUP155 NUP188 NUP205 NUP210 NUP42 NUP43 NUP50 NUP54 NUP62 NUP85 NUP88 NUP93 OAZ1 OCRL ODC1 OSBP OXCT1 P4HA1 P4HB PABPC1 PAFAH1B1 PAFAH1B2 PAFAH1B3 PAICS PAIP1 PANK3 PAPSS1 PAX6 PCCA PCCB PDE1C PDE4B PDE4D PDE7A PDE8A PDE9A PDHA1 PDHB PDHX PDIA3 PDK2 PDK4 PDPR PDXK PEMT PFDN1 PFDN2 PFDN4 PFDN5 PFDN6 PFKFB3 PFKM PGAM1 PGAP1 PGD PGK1 PGLS PGM2 PGM2L1 PGM3 PGP PHAX PHKB PHPT1 PI4K2A PI4KA PI4KB PIGC PIGF PIGG PIGH PIGM PIGN PIGS PIGT PIGX PIK3C2A PIK3C3 PIK3CA PIK3CD PIK3CG PIK3R1 PIK3R3 PIK3R5 PIKFYVE PIP4K2A PIP4K2B PIP5K1A PIP5K1C PISD PITPNB PKM PLA2G12A PLA2G15 PLA2G7 PLAAT3 PLAUR PLBD1 PLCB1 PLCB2 PLCG1 PLCG2 PLD3 PLD4 PLIN2 PLTP PMM1 PMPCA PMPCB PNP PNPLA2 PNPLA8 PNPO PNPT1 POLD2 POLD3 POLD4 POLE POLE3 POLR1A POLR1C POLR1E POLR1H POLR2A POLR2B POLR2C POLR2D POLR2F POLR2G POLR2H POLR2I POLR2J POLR2K POLR2L POLR3A POLR3D POLR3F POLR3H POM121 POMC PPARGC1B PPAT PPCS PPM1L PPP1CA PPP1CB PPP1CC PPP2CA PPP2CB PPP2R1A PPP2R2A PPP2R5D PRDX6 PRIM1 PRIM2 PRKAA1 PRKAB2 PRKACB PRKAG2 PRKAR1A PRKAR2A PRKAR2B PRKCD PRMT5 PRPS1 PSAP PSMA2 PSMA3 PSMA6 PSMA7 PSMB1 PSMB10 PSMB2 PSMB4 PSMB5 PSMB7 PSMB8 PSMB9 PSMC1 PSMC2 PSMC3 PSMC5 PSMC6 PSMD1 PSMD11 PSMD12 PSMD13 PSMD14 PSMD2 PSMD3 PSMD4 PSMD6 PSMD8 PSME1 PSME2 PSPH PTDSS1 PTDSS2 PTEN PTGES2 PTGS1 PTGS2 PYCR1 PYGL QDPR QPRT RAE1 RANBP2 RAP1A RAP1B RBM8A RDH11 RENBP RFK RNPS1 RORA RPIA RPL10A RPL11 RPL12 RPL13 RPL15 RPL21 RPL22 RPL23 RPL24 RPL26 RPL26L1 RPL27A RPL28 RPL35 RPL35A RPL37A RPL38 RPL41 RPL7 RPLP1 RPN1 RPN2 RPS12 RPS14 RPS16 RPS17 RPS19 RPS2 RPS20 RPS21 RPS23 RPS28 RPS29 RPS5 RRM1 RRM2B RXRA SACM1L SAMM50 SAR1B SAT1 SAT2 SCARB1 SDC2 SDC3 SDHA SDHC SDHD SEC11A SEC11C SEC23A SEC24B SEC31A SEC61G SEH1L SEMA6D SEPHS1 SEPHS2 SGMS1 SGPL1 SGPP1 SHMT1 SHMT2 SIN3A SIN3B SLC16A1 SLC16A3 SLC16A4 SLC25A13 SLC25A4 SLC25A5 SLC2A3 SLC2A5 SLC44A2 SLC6A8 SMARCD3 SMG1 SMG6 SMG7 SMPD4 SNAP25 SNRPD1 SNRPD2 SNRPD3 SNRPE SNRPF SNRPG SNUPN SPCS3 SPHK2 SPTLC1 SPTLC2 SQLE SRD5A3 SREBF1 SREBF2 SRM SRP14 SRP19 SRP54 SRP68 SRP72 SRP9 SSR2 SSR3 SSR4 ST3GAL2 ST3GAL3 ST3GAL6 ST6GAL1 ST8SIA2 ST8SIA3 STK11 STX1A STXBP1 SUCLA2 SUCLG1 SUCLG2 SULT1A1 SUMF1 SUMF2 SYNJ1 TALDO1 TBCA TBCB TBCC TBCD TBCE TBL1X TBL1XR1 TBXAS1 TCP1 TEAD1 TECR TGS1 THTPA TIMM10 TIMM13 TIMM17A TIMM17B TIMM22 TIMM44 TIMM50 TIMM8B TIMM9 TK2 TKT TM7SF2 TNPO1 TOMM20 TOMM22 TOMM40 TOMM5 TPMT TPR TRAM1 TRMT11 TUBA1A TUBA1B TUBB2A TUBB2B TUBB3 TUBB4B TUSC3 TXN TXNDC12 TYMP TYMS UAP1 UBA52 UCK1 UCKL1 UGDH UGGT1 UGGT2 UGP2 UMPS UPF2 UPF3A UPF3B UPP1 UROS USP11 VAMP2 VAPA VAPB VBP1 VCAN VDAC1 VKORC1 XPO1 XRN1 XRN2 YWHAZ ZFP36 ZFP36L1

Column: 12967_2023_4211_MOESM7_ESM.xlsx-RMB_metab_UMAP_DEG-Cluster_6
Genes (839): AAAS AACS AASDHPPT ABCA1 ABCC5 ABCC8 ABHD5 ACACA ACAD8 ACADM ACADVL ACAT1 ACAT2 ACER3 ACLY ACO1 ACO2 ACOT8 ACOX1 ACP1 ACSL3 ACSL4 ACTB ACYP1 ACYP2 ADA ADCY1 ADCY6 ADCY7 ADH5 ADI1 ADK ADO ADSL AGL AGPAT1 AGPAT3 AGPAT4 AGPAT5 AGPS AHCY AHCYL1 AK1 AK2 AK3 AKR1A1 AKR1B1 AKT1 ALAS1 ALDH2 ALDH3A2 ALDH6A1 ALDH7A1 ALDH9A1 ALDOA ALG5 ALG8 ANP32A AP3M1 APIP APOE APRT ARF3 ARFGEF2 ASAH1 ASNS ASS1 AUH AZIN1 B3GALT6 B3GAT1 B3GAT3 B4GALT1 B4GALT2 B4GALT3 B4GALT5 B4GALT6 BCAT1 BCS1L BLVRA BLVRB BPGM BPNT1 BSG CA4 CACNA1A CAD CALM1 CALM2 CALR CANT1 CANX CASC3 CBR1 CCNC CCT2 CCT3 CCT4 CCT5 CCT6A CCT7 CCT8 CD44 CDIPT CDK19 CDK8 CDO1 CDS2 CEPT1 CERK CERS5 CERS6 CERT1 CES2 CHKA CHPT1 CHRM3 CHST11 CHSY1 CKB CLNS1A CLOCK CMAS CMPK1 CNOT10 CNOT2 CNOT3 CNOT4 CNOT6 CNOT7 CNOT8 COASY COMT COX15 COX17 CREBBP CRLS1 CROT CS CSAD CTNNB1 CTPS1 CYC1 DBT DCP1A DCP2 DDX20 DEGS1 DGAT1 DGKA DGKB DGKD DGKE DGKG DGKZ DHFR DHPS DIS3 DLAT DLD DLST DNAJC19 DNMT1 DNMT3A DPM2 DSE DTYMK DUT ECHS1 ECI1 ECI2 EDEM3 EEF1B2 EEF1D EEF2 EIF1AX EIF2B1 EIF2B2 EIF2B3 EIF2B4 EIF2S1 EIF2S3 EIF3A EIF3B EIF3E EIF3G EIF3I EIF3J EIF3K EIF4A1 EIF4A2 EIF4A3 EIF4B EIF4E EIF4EBP1 EIF4G1 EIF4H EIF5 EIF5B ELAVL1 ELOVL2 ELOVL5 ENO2 ENOPH1 EP300 EPRS1 ETF1 ETHE1 ETNK1 EXOSC2 EXOSC3 EXOSC4 EXOSC5 EXOSC6 EXOSC7 EXOSC8 FADS1 FADS2 FAR1 FASN FAU FBXL3 FBXL5 FBXW2 FDFT1 FDPS FH FHIT FLAD1 FTH1 G6PC3 GAA GALK2 GALM GALNT1 GALNT11 GALNT2 GANAB GAPDH GART GATM GBA2 GCDH GCLC GEMIN2 GEMIN6 GFPT1 GFPT2 GGCT GGCX GGPS1 GGT7 GLCE GLIPR1 GLO1 GLRX GLUL GMPS GNA11 GNAI1 GNAI2 GNAO1 GNAQ GNAS GNB1 GNB2 GNB3 GNB4 GNB5 GNG4 GNPAT GNPDA1 GNPDA2 GNS GOT2 GPAA1 GPC1 GPC2 GPC6 GPCPD1 GPD2 GPHN GPI GPT2 GPX4 GPX7 GRHPR GSPT2 GSS GSTA4 GSTK1 GSTM3 GSTO1 GSTP1 GUSB GXYLT1 GYG1 HADH HADHA HADHB HAGH HDAC3 HEMK1 HEXA HIBCH HIF1A HK2 HMGCR HMGCS1 HMOX2 HNRNPD HS6ST1 HSD17B10 HSD17B12 HSD17B4 HSPA1B HSPA8 HSPA9 HSPB1 HSPD1 HYAL2 HYI IDH1 IDH3A IDH3B IDH3G IMPA1 IMPDH1 IMPDH2 INHBB INPP4B IQGAP1 ISYNA1 ITPK1 ITPKB IVD KCNB1 KDSR KHSRP LAP3 LCMT1 LDLRAP1 LGMN LMAN1 LONP2 LPCAT1 LPGAT1 LSM2 LSM3 LSM4 LSM5 LTA4H LTC4S LYPLA1 MAN1A2 MAN1B1 MAPDA MAPK14 MARCKS MAT2A MAT2B MBOAT2 MCCC2 MCFD2 MCTS1 MDH1 MDH2 ME2 MED1 MED13L MED14 MED16 MED17 MED19 MED21 MED23 MED24 MED25 MED27 MED29 MED4 MED6 MED7 MED8 MED9 METTL2B METTL6 MGAT4B MGAT5 MGLL MGST2 MGST3 MIF MLEC MLX MMAB MMUT MOCS2 MPI MPST MSMO1 MTAP MTHFD1 MTHFD2 MTHFD2L MTHFR MTMR3 MTMR4 MTMR6 MTOR MTX1 MTX2 NADK NAGK NAMPT NANS NCBP1 NCBP2 NCOA1 NCOA6 NCOR1 NCOR2 NEU1 NFYB NIT2 NME1 NME2 NME4 NME6 NME7 NMNAT3 NNT NOP56 NT5C NT5C2 NT5C3A NUDT9 NUP107 NUP133 NUP153 NUP155 NUP188 NUP205 NUP214 NUP37 NUP42 NUP43 NUP54 NUP62 NUP85 NUP93 OAZ2 ODC1 OGDH OSBP P4HB PAFAH1B1 PAFAH1B2 PAFAH1B3 PAICS PAIP1 PANK3 PAPSS1 PAX6 PCBD1 PCCA PCCB PDE1C PDE4D PDE9A PDHA1 PDHB PDHX PDK2 PDPR PDXK PEMT PFDN1 PFDN2 PFDN4 PFDN5 PFDN6 PFKL PFKM PGAP1 PGD PGLS PGM2L1 PGM3 PGP PHAX PHKB PHPT1 PHYH PI4KA PI4KB PIGC PIGF PIGG PIGH PIGM PIGN PIGP PIGS PIGX PIK3C2A PIK3C3 PIK3CA PIK3CD PIK3R3 PIK3R5 PIKFYVE PIP4K2A PIP4K2B PIP5K1A PIP5K1C PISD PITPNB PKM PLA2G12A PLAAT3 PLCB1 PLCG1 PLD3 PMM1 PMPCA PMPCB PMVK PNP PNPLA2 PNPLA8 PNPT1 POLD2 POLD3 POLD4 POLE POLE3 POLE4 POLR1A POLR1C POLR1E POLR1H POLR2B POLR2C POLR2D POLR2E POLR2F POLR2G POLR2H POLR2I POLR2J POLR2K POLR3A POLR3D POLR3F POLR3GL POLR3H POM121 PPAT PPM1L PPP1CA PPP1CB PPP1CC PPP2CA PPP2CB PPP2R1A PPP2R5D PREB PRIM1 PRIM2 PRKAB2 PRKACA PRKAG2 PRKAR1A PRKAR2A PRKAR2B PRKCSH PRMT5 PSAP PSMA1 PSMA2 PSMA3 PSMA4 PSMA5 PSMA6 PSMB10 PSMB2 PSMB4 PSMB5 PSMB6 PSMB7 PSMB8 PSMB9 PSMC1 PSMC2 PSMC3 PSMC4 PSMC5 PSMC6 PSMD1 PSMD10 PSMD11 PSMD12 PSMD14 PSMD2 PSMD3 PSMD4 PSMD6 PSMD7 PSMD8 PSME1 PSME2 PSME4 PTDSS2 PTEN PTGES2 PYCR1 QDPR RAE1 RANBP2 RAP1A RAP1B RDH11 RFK RNPS1 RPE RPL10 RPL10A RPL11 RPL12 RPL13 RPL13A RPL14 RPL15 RPL17 RPL18 RPL18A RPL19 RPL21 RPL23 RPL23A RPL26 RPL26L1 RPL27 RPL27A RPL28 RPL29 RPL3 RPL30 RPL32 RPL34 RPL35 RPL35A RPL36 RPL36A RPL37 RPL39 RPL41 RPL7 RPL7A RPL8 RPL9 RPLP1 RPLP2 RPN1 RPN2 RPS10 RPS11 RPS12 RPS14 RPS15 RPS15A RPS16 RPS18 RPS19 RPS2 RPS20 RPS21 RPS23 RPS25 RPS26 RPS27 RPS27A RPS28 RPS29 RPS3 RPS4X RPS4Y1 RPS6 RPS7 RPSA RRM1 SAMM50 SAR1B SAT1 SAT2 SDC2 SDHA SDHB SDHC SDHD SEC13 SEC23A SEC24B SEC31A SEC61A1 SEC61G SEH1L SEMA6D SEPHS1 SEPHS2 SGPL1 SHMT2 SIN3A SIN3B SLC16A1 SLC16A4 SLC23A2 SLC25A13 SLC25A4 SLC25A6 SLC2A3 SLC44A1 SLC6A8 SMARCD3 SMG1 SMG6 SMG7 SMPD4 SMS SNAP25 SNRPB SNRPD1 SNRPE SNRPF SNRPG SNUPN SPHK2 SPTLC1 SPTLC2 SQLE SREBF1 SREBF2 SRM SRP14 SRP19 SRP54 SRP68 SRP72 SRP9 SRPRB SSR1 SSR3 SSR4 ST3GAL2 ST3GAL3 ST8SIA2 ST8SIA3 STK11 STT3A STX1A STXBP1 SUCLA2 SUCLG1 SUCLG2 SULT1A1 SYNJ1 TALDO1 TBCA TBCB TBCC TBCD TBCE TBL1XR1 TCP1 TEAD1 TECR TGS1 THTPA TIMM10 TIMM13 TIMM17A TIMM17B TIMM44 TIMM50 TIMM8B TIMM9 TK2 TKT TM7SF2 TNPO1 TOMM20 TOMM22 TOMM40 TOMM7 TPI1 TPR TRAM1 TRMT11 TUBA1A TUBA1B TUBA1C TUBA4A TUBB2A TUBB2B TUBB3 TUBB4B TUSC3 TXN TXNRD1 TYMS UAP1 UBA52 UCK1 UCKL1 UGCG UGDH UGGT1 UGGT2 UGP2 UMPS UPF3A UPF3B UPP1 UROD UROS USP11 VAMP2 VAPA VAPB VBP1 VCAN VDAC1 VKORC1 WDR77 XPO1 XRN2 ZFP36 ZFP36L1
